Paper: PMC10265985 (part 26 of 28)
Gene lists read by software from the paper's tables and supplementary files (Rummagene). Names were converted to human gene symbols, whatever the organism studied; row order is not kept.

Column: pnas.2300052120.sd14.xlsx-Astro_II-GeneId
Caption: Dataset S14 (XLSX)  Click here for additional data file
Genes (399): LIMCH1, CAST, L3MBTL4, MT1X, FAT1, ZFYVE28, ELL2, FGFR3, PPP1R3C, SLCO3A1, ENTREP1, SLC44A1, HILPDA, CD99, FGD6, KCNN2, OAF, EYA1, ST8SIA1, SRGAP3, ABCD2, SLC35F1, MTSS1, CYCS, MED13L, AFF1, FRMD5, MVB12B, SAT1, NALF1, MSI2, DPYD, AFF3, ITPKB, CAMK2G, MOB3B, FKBP5, WFDC1, ARHGEF3, MOK, IDI1, NTRK3, RGS9, ALPK1, CSTPP1, DLC1, SLC14A1, CHI3L1, ST6GAL1, SNX9, MGST1, C1RL, DYNC2H1, SCG3, IRAG1, ZFP36L1, KCNN3, TFRC, RBPMS, ADCY2, GNA12, RETREG1, CAMK1D, PAM, TAOK3, MYLK, PRR16, TENM4, CNKSR2, BCL6, NCOA7, SORT1, MAP2, BRINP1, ADGRV1, RNF182, GABBR1, PPP1R12B, PCDH7, LYST, SHANK2, NDRG2, PARP8, GFOD1, PLSCR1, TMEM132B, BNC2, LSAMP, JUN, NR4A1, UGCG, FLRT2, CD38, VWCE, VAV3, PTCHD1, TLN2, SPOCK1, SYNPO2, TOB1, ITPKC, TGFB2, ERBB4, ASPH, SOD2, AQP4, APOL6, SMC5, MKLN1, NPNT, ZNF708, SLC15A2, ARHGAP10, CACNA1C, EVA1C, TANK, PPP1R9A, PHLPP1, PTGDS, PLD5, FRY, TIMP3, TNIK, ACSS3, ADGRB1, MCC, ACSS1, NCKAP5, TNC, ZNRF3, SLC4A4, UTRN, PDGFRB, STIM2, IARS1, MAPRE2, CACNA2D3, MAOB, EHBP1, TNFRSF1A, PFKFB2, TMTC1, FOS, SEZ6L, BCAN, PALLD, KIAA0319, ITGB8, INSIG1, CTSH, PDE3A, MYO9A, NTM, CARMIL1, IRS2, ID2, CLIC4, DNER, PIRT, LRP4, CTNNA2, NHSL1, RALGDS, CHST6, ARHGAP24, RFTN2, KCNQ5, PELI2, RGL1, GALNT10, RNPC3, ACTN1, MAPK4, SLC25A33, JUNB, LRMDA, PLCE1, GPR37L1, MAP7, FAM107A, SLC24A2, HMGCS1, C3, RYR3, PLP1, VCAN, AQP1, SFXN5, ESRRG, AZIN1, SLC24A4, EFNA5, MAN1C1, ELOVL5, SLC24A3, PLCB4, CDH10, SYBU, PBX1, ZC3H12C, OSBPL3, IGFBP7, GRIK4, AHCYL2, SORBS1, SLC39A14, LAMA2, ZIC1, STK32A, STAT1, GALNT15, PTN, DSCAML1, CDC42EP4, DPP6, CSPG5, NRCAM, TNS3, SYNDIG1, SHISA6, CCDC85A, SLC9A9, CNN3, COL16A1, GRAMD2B, HPSE2, GRM3, RERG, SEPTIN7, TSC22D1, COLEC12, SOX5, C1R, RFX4, CKB, SLC7A2, MGAT4C, AP1S2, KCNJ3, PDE7B, CEP85L, EZR, TPD52L1, SAMD4A, SLC30A10, DGKG, TNS1, PRELID2, ID1, CP, FRMPD3, MMD2, KCND3, SPARCL1, GRIA1, TMEM184B, ME3, METTL2B, HMGCLL1, PPFIA1, NRXN1, GLIS3, MAP3K14, DST, ARHGAP5, FAM20C, HS3ST3A1, PDE8B, SYNE2, TRIO, TEX2, DPYSL2, RFTN1, ARHGAP39, MAP1LC3B2, CALM2, DPY19L3, SLC22A15, LAMA4, SEMA5A, HIF1A, GRIA2, MAP2K6, SLC25A48, PDE1C, LTBP1, NLGN1, DOCK5, PLCG2, GPM6A, ALCAM, CAMK2D, PDE4D, NAV2, RASSF4, PLEKHA5, NFASC, MFGE8, HMBOX1, DYNC1I1, GLUD1, SOX2, GPM6B, ANO6, LRRC4C, TENM2, YBX3, FGFR2, GALNT16, SLC9B2, BRINP2, DGKB, ZDHHC14, ST6GALNAC5, DDX3X, GNA14, CTXND1, TRIM22, SNAP91, HS6ST3, DNM3, BARD1, ADAM12, EAF2, FAT3, TAFA1, CADPS, RASGEF1A, FAM135A, JUND, GALNT13, AHCYL1, DAAM1, KLF7, PLPP4, ERBIN, GRIP1, CLYBL, PPFIA2, PARP9, GASK1A, MRTFB, IMMP2L, CD44, FOXG1, MARCHF3, POU6F2, CNTNAP1, IGDCC4, ATP8A1, SERPINA3, EMP1, CRISPLD1, CSGALNACT2, OSMR, SYTL4, CFI, OSBPL11, TPST1, RASGEF1B, WIF1, ILDR2, SLC13A3, MATN2, THSD1, GADD45A, PTPRJ, UNC5D, ETV6, HIP1R, SESTD1, BRINP3, KAZN, LRRTM4, MACF1, ENTREP2, KSR2, RASGRF1, PDZRN3, MAP1B, ADGRB3, PSD2, H3-3B, XKR6, CPAMD8, CLIP1, ADAMTSL3, TTN, MYRIP, MSMO1, DLGAP1, NKAIN3, ITGB4, DNAJC6, ASCC3, SON, FSTL5, ZBTB16, PKIA

Column: pnas.2300052120.sd20.xlsx-ctx_branch1_diff_genes_moransI-gene_short_name
Caption: Dataset S20 (XLSX)  Click here for additional data file
Genes (952): COLGALT2, PRICKLE2, RAPGEF5, PDE4B, VWC2, PTPRE, ATRNL1, ERC2, RASGRF2, ENOX1, IQGAP1, LRFN5, ASIC2, NCOA7, GABRB3, CELF2, PTPRO, ERBIN, ATP1B1, CST3, EPS8, EPHB1, RNF180, DPYD, ARFGEF3, XYLT1, MRPS6, TCF12, CSRP1, PTGDS, SCD, GRIK1, CAPN3, ANKRD18A, DOCK8, CPM, GRID2, MCTP1, CNTN1, PCDH9, ADARB2, GRIK3, ENOX2, SVIL, LRRC4C, TACC1, NDRG1, KCNT2, CACNG4, PXK, YPEL2, KIAA1549, MDGA2, LUZP2, TMEM108, GABRA2, SYNE2, ELMOD1, SCN1A, MYT1, TENM1, NXN, RTN4, TAOK3, CHL1, AFAP1, LAMA4, PCDH11X, CERCAM, ATP2B4, TAFA1, SETBP1, PITPNC1, FAM13C, HIBCH, ARHGAP24, NOS1, TP53TG5, SYN3, PLCL1, PPP1R14A, ALK, SHC3, XKR6, DIP2C, CSPG5, CNTN2, SLC5A11, USP32, MOB4, DICER1, MAML2, GRM5, ASTN1, RNF13, AGTPBP1, DLG1, PAMR1, SMOC1, MBNL2, PAM, HSPH1, CA2, FRY, MPPED2, LRRTM3, SPOCK1, MYO1D, LPAR6, GPNMB, NKAIN3, BICC1, PLP1, CAMK2A, TACC2, BIN2, TMEM132B, AUTS2, LHFPL3, CLMN, KNOP1, GALR1, STK32A, DPYSL5, GHR, GPM6B, PIEZO2, SNTG1, VRK2, OSBPL1A, NXPE3, DOCK10, MAMLD1, FSTL1, NTRK3, MAST4, SMYD3, MOG, SLCO1A2, HHIP, BIN1, SVEP1, TFEB, LRRFIP1, SH3TC2, DDAH1, KDM6A, ZNF516, CDH13, MAPK10, SEMA3B, GFRA1, GLCCI1, LAMA2, SLC1A1, ETV1, RASGRF1, LRRTM4, CPOX, MEGF11, SEPTIN7, ILDR2, CSGALNACT1, PPP1R12B, OTUD7B, TMTC4, UNC80, PTPRT, KIF6, TLL1, SDC3, GLDC, GSN, DISC1, COL5A3, SHROOM4, MVB12B, STK32B, BACE2, BEST3, CTNNA2, XKR4, FUT8, CCSER1, TNIK, TNS3, PDZRN3, TMEM63A, RAB31, LRRC7, GOLGA8B, PPP1R16B, PLPPR5, FAM110B, ELMO1, ATP8B4, SNAP25, HSP90AA1, FRYL, FERMT1, BMP7, MOB3B, KIF26B, CACNB2, RASGRP3, SOX4, KCNJ2, GLDN, MT-ND1, PROM1, SUN2, CDH10, CSRNP3, PIP4K2A, RAB3C, MYO1E, EXOC6B, SLC35F1, KCNIP4, ADGRV1, GAS7, PTPRG, SEMA6A, CDK17, MAG, SORBS1, NEBL, RFTN2, SEMA3C, NRCAM, EPS15, NT5DC1, PKP4, NFIB, C10orf90, GRIA3, CIT, CHRM3, SLC22A15, LSS, DSCAM, EFHD1, MAN2A1, TSPAN7, PLCE1, EDIL3, PCLO, PDE8B, PMP22, ERBB4, APBB1IP, IL1RAP, ABCA8, VSNL1, CD22, ZDHHC9, CSMD1, ADGRL2, DCLK2, STRN, BNC2, IQCJ-SCHIP1, NPC1, ENPP2, UVRAG, ITIH5, ADGRB3, ZNF462, DNAJA4, PLAAT1, SLC24A3, GABRB2, CA8, LIPA, GRIK2, FYN, LRP1, APLP1, MAGI3, OPCML, DBNDD2, QKI, SCD5, ABCA9, WSCD1, CPQ, HIPK2, MMD2, KLHL1, KCNMB4, SRRM2, SGK1, HBS1L, USP54, KCNQ3, TMEM196, SERPINE2, PDGFC, ARHGAP23, DNAH11, AK5, SLC1A3, TMTC2, TCF7L2, CACNA1B, DNM3, GRM3, LPGAT1, NTM, HECW2, EVA1C, ADIPOR2, PTGES3, SPTLC2, FRMPD4, CABLES1, CNP, HIF3A, FRMD4B, CALCRL, MT-ND5, ARHGAP29, COBL, MAL, MAP4K4, AGPAT4, NHSL1, NTRK2, COL20A1, ZDHHC20, KIF13A, APOE, JAM3, COL11A1, ZDHHC14, TNR, DEPTOR, ZNF146, SLC25A13, PRDM6, GOLGA8A, MBP, CCDC50, SCN2A, SEMA5B, DPYSL2, EYA1, ARHGAP10, SULF2, LIMCH1, HS6ST3, ADGRL3, HECW1, ST18, PRICKLE1, DAB1, ATP8A1, AMD1, RBMS3, DNAJC6, FRMD5, ITGA8, STARD13, LINGO2, ADAMTS17, APBB2, PLPPR1, SRPK2, DNAJB1, PTBP2, PREX2, BRINP3, MT-ND3, PTPRM, PGAP1, ZNRF3, TBXAS1, CACNA1D, ASIC4, DAPK2, PTPRZ1, DPP10, ZNF385D, SIK3, SLC24A2, ABI1, FXYD6, RBPMS, IL1RAPL1, MYO16, MSRA, VCAN, SLC1A2, TJP1, MMP16, FBXL7, TRIM2, SLC4A10, FGF12, NCALD, KIAA1755, TRAPPC10, POLR2F, CREB5, CPE, GPC6, KLHL4, TMEM144, SIPA1L2, CCDC88A, PTPRN2, GREB1L, CARMIL1, OPHN1, FGFR1, NBEA, ZEB1, TSHZ2, MTSS1, GALNTL6, TMEM178B, ST8SIA1, PPM1H, TTLL11, ANTXR1, CLASP2, PXDN, GAB1, LRRC63, PTK2, KHDRBS2, PRRC2C, LDLRAD3, ATP1A2, CHD5, PALM2AKAP2, ATCAY, PTP4A2, COL12A1, MSI2, MT-ND2, ANO6, SORBS2, RORA, OPALIN, DOK6, ACER3, SP100, ARHGAP26, SAMD4A, SGCD, SETD5, C21orf91, PLCB4, ST6GAL1, NDE1, TF, OLIG1, CACHD1, ERBB3, ITPR2, CRISPLD2, LAMP2, SH3GL3, SLC39A11, NFASC, PLPP4, KCNIP1, ANO4, FHOD3, PDZD2, SEMA4D, ARHGEF4, SLC5A3, PIK3C2B, CLIC4, AMER2, NCKAP5, HIP1, COL4A5, BTBD3, NKX6-2, FRMD4A, SPARCL1, BLM, PTPRK, IGSF21, ITGA2, BMPER, RETREG1, NRXN3, PDE7B, PRRX1, TANC2, MEGF10, FA2H, NOVA1, DLG2, ENO4, PCDH7, DGKG, PARP14, CNTNAP4, CNTN4, PDZRN4, GPM6A, SNAP91, NLGN1, CNTNAP2, PHLPP1, SYNE1, CADPS, CLU, MT-ND4, SLC4A4, CSF2RA, RPS6KA2, UTRN, RYR2, DLGAP2, C3, SEZ6L, MAP3K1, GRM7, SLC2A13, FCHSD2, BCAS1, SNX30, GRIA1, MCC, OSBPL9, NINJ2, ZNF804A, ZEB2, PRKG2, VEGFA, REV3L, KAZN, ST6GALNAC3, ABR, CDK19, GLIS3, ADCY8, PID1, ANLN, GRIP1, FAM107B, KLHL32, ST3GAL6, PLEKHH2, RBMS1, CACNG5, DDR2, MAP4K5, CHORDC1, RALYL, LINC02798, MT-CO2, ALDH1A1, ATP2C2, RGS7, B3GAT2, SEL1L3, KCND2, FKBP5, ZFYVE16, ZNF652, DGKB, NRGN, SORT1, LRRN1, PACS2, LHFPL2, COL1A2, MGAT4C, FAM124A, PRKD1, NETO1, ZNF708, GRIA2, ERMN, CPEB2, RAPGEF4, EVI2A, ZNF98, NAV3, PSEN1, SGCZ, CLDND1, TOX, GPR37, PREX1, ST6GAL2, NALF1, MARCKS, ABCA2, TMEM132C, RAB3IP, ABLIM1, NAV2, UGT8, TRPM6, SFXN5, CADM2, ARPP21, RYR3, CEMIP, AOPEP, STXBP5L, PCDH11Y, AGAP1, ENOSF1, PLCB1, RIMS2, PRUNE2, QDPR, TPM1, PALLD, DIP2B, ANK3, ZNF536, TRPM3, SLCO1C1, NFIX, KCNH5, TARS3, NLGN4X, CERS6, RHOU, BAG3, EYA2, SLC44A5, CNTN5, ATP2C1, GNAO1, CMYA5, ASAP1, DOCK4, NRXN1, CCP110, GOLM1, CRACD, PCDH15, SNX29, CACNA1C, DIAPH2, SECISBP2L, ANKIB1, DST, GPR17, ENPP6, DPY19L2, RNASE1, CTNND2, EFNA5, CRYBG3, SLC7A11, GRID1, NRG3, EPHA6, BRINP1, SYT1, LRRC3B, PDE1A, TMC7, KSR2, CSMD3, LPAR1, SPRY4, ARAP2, TEK, ARHGAP42, PHACTR2, KAT2B, SLCO3A1, PLEKHG3, TECPR2, MYT1L, DCC, TMEM132D, FGFR2, LDB3, MAP2, PTPRD, ZFPM2, ZKSCAN1, ITCH, CACNA2D3, ANK2, PLD1, NCAM2, NELL2, RNF130, RFFL, RIT2, PRRG1, MACF1, DOCK9, CDK14, MEF2C, SH3RF3, FBLN5, SLC4A8, DLGAP1, KCNH8, MT-CO3, CSPG4, MOBP, POU2F2, GABBR2, CHST15, TMEM165, ME1, SHROOM3, TNK2, HMGB1, GPR158, TMEM163, BMP5, CASK, NLGN4Y, NAV1, OSBPL3, CSMD2, MYO6, GNPTAB, NCK2, ELL2, KCTD16, NTN1, CRB1, CLDN11, NEO1, ANAPC5, PRR5L, HPSE2, MED12L, PRKG1, MTUS2, CARNS1, RIN2, SRCIN1, SLC8A1, PHLDB1, THRB, ATG4C, GNG12, DOCK5, SRRM1, PARD3, TMEM235, DPYSL3, ARHGAP21, IGSF9B, TRIM9, PRKCA, RANGAP1, RGS6, RORB, CYFIP2, ADCY2, SOX5, DAAM2, ARHGAP31, TRAK1, PARP8, OSBPL6, SLC12A2, GABRB1, HAPLN2, ASPA, PLEKHH1, DYSF, KCNQ2, SPOCK3, UNC5C, C3orf70, NEGR1, AKAP6, GPRC5B, NTNG1, GPC5, SYNPR, TRIO, FGF14, TSPAN5, GALNT13, COL9A1, PLXDC2, SLAIN1, RBFOX1, LRP2, FOLH1, NELL1, RNF220, SLC22A23, BCHE, SHISA9, RNF150, ZNF638, KCNMB2, NECAB1, SLC31A2, ABHD2, ANKS1B, MT-CO1, MAP1B, PICALM, FNBP1, NOL4, LRP1B, MAGI2, MT-ATP6, MT-CYB, PEAK1, SHTN1, LRRC1, FTH1, ROBO2, SMAD3, HSPA4L, SYN2, PCSK6, CPED1, TTLL7, MTSS2, SELENOP, CDH12, AKAP13, SLC13A3, CALM1, ENDOD1, KCNMA1, MPZL1, KHDRBS3, TRIM59, MACROD2, ELAPOR2, OTUD7A, CDK18, ARHGAP6, LANCL1, HS3ST5, GAD1, CA10, SHISA6, CNTNAP5, EPN2, KIRREL3, AKAP12, SYNJ2, RAB40B, CNDP1, PTMA, TENM2, CHST9, NXPH1, ASTN2, LRRK2, PDGFRA, UST, MAP3K5, BCAN, ELF2, SEMA5A, FLRT2, FMNL2, BMPR1B, ZIC1, SCN3A, PLAT, FMN2, TTYH2, USP24, MAP7, TAFA2, SUSD4, ABHD17B, C1QL1, KIF13B, DTNA, RUNX1, GSG1L, DCLK1, IGSF11, FARP1, TMEM98, NLK, PPP1R21, HUNK, C12orf76, ATP13A4, EPB41L2, PPP2R2B, KIAA1217, RYBP, GNAI1, AFAP1L2, SPP1, KLF12, AHCYL2, MCF2L2, SAMD12, ACTN2, HSPA2, CHST11, PLAAT3, DZIP1, CD55, SORCS1, LSAMP, CDC42BPA, PDE8A, GAB2, HSPD1, PDE1C, AEBP1, SCN9A, AGBL4, TMEFF2, MTUS1, SSH2, SYT17, CPXM2, SLC44A1, MYRF, PEX5L, TBC1D12, RALGPS2, LRMDA, TULP4, C1orf21, SORCS3, KALRN, CDH19, THSD7A, KIAA0930, GREM1, PLLP, LMTK1, CTNNA3, PDE4D, PHLDA1, SOX6, DPP6, SEC14L5, TPPP, CACNA1A, CNTN3, OLFM2, NKAIN2, CAMK1D

Column: pnas.2300052120.sd20.xlsx-ctx_branch2_diff_genes_moransI-gene_short_name
Caption: Dataset S20 (XLSX)  Click here for additional data file
Genes (897): LHFPL2, LAMC1, MGAT4C, XPO1, NALF1, RND3, BCAN, KIRREL1, SEZ6L, SYT1, FRMD3, PTPN13, CLIC2, ADGRF5, SLC6A20, CDC14B, DNM3, LAMB1, PID1, FAM91A1, SCD5, MIB1, ERBIN, CSMD3, HIGD1B, BLTP1, ARPP21, CRABP1, CRIM1, LAMC3, ARID5B, ADAMTS1, EYA4, ITGA5, PLCG2, FOXP2, DDR2, MEGF11, CD177, GRHL1, AHCTF1, SFRP2, CD248, SMAD6, SEPTIN7, DAB2, DSCAM, SHC3, STK32A, RIPOR3, XKR4, KHDRBS3, ABCA10, HSPA1B, SLC4A4, MYRIP, BCAS1, SEMA3C, HSPA9, KLHL25, NUP42, CDH12, HSPA4, FLRT2, PRKG1, SGIP1, IL1RAPL1, PDLIM5, NBL1, HS6ST3, CA2, EPS8, FGF13, CACNB2, DAB1, FRY, NRCAM, TEAD1, LINGO2, PLD1, ITIH5, CACNA1A, GPC5, CCN3, TRABD2B, GPC6, CHST11, ADAMTS12, CCDC3, HEY2, HIF3A, RBM20, CDH6, SLC38A11, ADAMTSL3, AKAP13, MCU, SYNPO2, TMEM204, LAMA2, NCAM1, FGD6, RYR3, LEPR, SHISA9, PLPPR5, TXNIP, DSCAML1, NLGN1, FOXC2, ZFP36, GLIS3, ANO3, SGCZ, TPM1, CP, NRXN1, COL6A2, CDC20B, COL15A1, GALNT17, NR4A1, EVA1A, MBNL2, CAMK2D, PDE4B, C8orf34, ADARB2, IGFBP7, TMEM163, SGK1, LRRC32, HSD11B1, IL18, ANTXR2, FGFR1, CACNA2D3, HSPE1, HERC4, FSTL5, MYO5A, MTUS2, TGFBR2, CTBP2, COLEC12, PHACTR2, NXN, ARHGAP24, TNK2, DUSP16, SOX6, RHOJ, FRMD6, ANKRD62, SNRK, ADGRV1, COL11A1, STAC, HES4, SIK2, MTSS2, IGSF9B, RANGAP1, ARHGEF28, OLFML2B, PPM1H, ITGA8, COL14A1, GRM7, CAV2, KCNH8, DCN, GMDS, TNXB, PLCL1, REV3L, EBF1, FSTL4, CPM, SPSB1, STARD8, COL1A1, PLAAT1, ANO6, SLCO1A2, PDE7B, GABRE, MAMDC2, DOCK5, NAV3, OLIG1, CLDN11, ANKS1B, APOE, PAG1, CNTNAP2, PLXDC1, SORBS1, RYR2, PRKD2, HLF, PLEKHG4B, AUTS2, FHIT, SYNPR, EYA1, CDH9, ANKRD33B, TJP1, LRP1B, CASK, C10orf90, TRPC3, DAAM2, YAP1, GGT5, DLG2, RNF152, CLASP2, SAMD4A, AOPEP, COL4A3, COL12A1, KIAA1217, HIP1R, HSPH1, SLC20A2, EYS, ANXA2, LPL, NR2F2, MRPS6, AFAP1L1, KCNIP4, SLC12A2, DNAJB6, NPNT, DLGAP1, PEAK1, SVIL, PLCB4, TRIO, MCAM, APBB2, CAB39L, CRABP2, LIMCH1, NEURL1B, PALM2AKAP2, CREB5, UBE2H, COL1A2, GRIP1, CADM2, IL1RAP, FLNA, ARHGAP6, STIP1, PTPRT, C1orf21, RBFOX1, PDGFD, TOX, SLC6A13, NAV1, KALRN, TRPM3, HSPG2, GNG11, PTPRZ1, DOCK3, NKD1, PARD3B, FGF14, BICC1, GPX3, CDH10, PCCA, SIPA1L1, ABCA8, C7, NRG3, EPHA7, RAB31, PTGDR2, SLIT2, IHO1, PIEZO2, KCNJ8, SERPINA3, SYNE2, CSRP2, TGM2, SULF2, ISM1, FRMD4A, TNS2, TINAGL1, PDE5A, TACC1, GJC1, CBLB, ITGA1, TWIST1, FBXL7, SESTD1, GRIK2, LRRN1, STK3, GJA4, RGS6, CCDC194, MAML2, ALK, PPP1R9A, SLC26A2, PTPRM, ARMCX5-GPRASP2, CA4, CACNA1C, TBCK, SNTB1, SLC7A2, LONRF3, NTM, LPAR1, PLA2R1, SULF1, JAG1, DLC1, NOSTRIN, F13A1, NRXN3, CTNND2, EPHA6, CNTN1, GADL1, ULK4, NTNG1, CTNNA2, TAFA1, DNAJA4, TMEM132C, SLC6A12, RGS5, PDGFRB, ATP1B3, GRM8, PKDCC, DSP, TNIK, IFITM3, LTBP1, COL5A1, FOXP1, NTRK2, SPOCK1, NLGN4Y, GBE1, UTRN, BMP5, CACNG4, CHORDC1, BSG, CSGALNACT1, FOXQ1, FMO2, PALD1, FMN2, ADAM12, ZFPM2, FGF12, AFAP1L2, SLC22A8, IGF2BP2, PDE1A, FOXD1, RIMS2, PDZRN3, NET1, PRKCH, MYT1, CFH, ABI3BP, KCNK17, NTRK3, PODN, PTH1R, TMOD1, NFIA, DCDC2, PCDH15, COBLL1, KIF13A, KCNQ3, NUDC, PDE8B, SMTN, RELN, FBLN1, PRKAG2, ROR2, COL4A1, ANAPC16, NPAS3, ECE1, KTN1, ISYNA1, ARHGAP28, GALNT18, ABCC9, PPFIA2, PLEKHA5, PRDM6, CADM1, C17orf67, MYOF, KCNC2, ITGB8, DLGAP2, AGRN, BGN, PDE7A, FKBP4, UACA, ROBO2, SLC13A3, PHLDB2, MYOCD, PLCE1, SH3BGR, CCSER1, PLPPR1, ADGRL3, SEPTIN9, CCDC68, CRISPLD2, SORCS3, PDE8A, RBPMS, MYRFL, LMOD1, KCNK2, HPSE2, GPER1, COL4A4, SKI, HIP1, HSPA6, CARMIL1, IL1R1, MOB4, COL9A1, MET, CHSY3, TRIM9, PLCB1, NBEAL1, TPM2, TANK, KAZN, MBOAT1, HSPD1, CALD1, CYP1B1, KAT2B, CPXM2, TAFA2, LUZP2, C1R, OPHN1, WWTR1, MRPS28, HSPB1, PRELP, TAOK3, ABCA6, AMOTL1, FOSL2, TMEM132D, ZFHX3, DPP6, SPATS2L, NKD2, EDA, ANKHD1, AMOTL2, ST3GAL6, NKAIN2, PPP2R2B, ADGRD1, EPN2, CWF19L2, SLAIN1, CAPZB, SYNE1, DNER, GRIA4, PPFIBP1, DES, SPECC1L, PTEN, P3H2, MAST4, DCDC2C, CHST15, FXR1, MT-ATP6, C1QTNF1, CREM, C2CD2, PARD3, NEBL, NCKAP5, TANC1, RFTN1, ANK2, PDLIM1, ALDH1A2, ITPRID2, NIBAN1, PVR, RBMS1, ESAM, ABO, USP53, PTGES3, NKAIN3, ZEB1, KANK3, GHR, MYO1B, SOX5, ARHGAP29, PTGDS, SBSPON, MDGA2, FNIP1, AKAP12, DCC, MRC2, MUSTN1, INPP4B, CHRNA5, ASTN2, FAM20A, PNLDC1, ZFAND2A, PTPRG, LEF1, ARHGAP42, PRKCA, LGALS1, GABRB1, NHSL2, LZTS1, HUNK, ZDHHC18, XYLT1, ENPP6, ASAP1, NT5C2, SPARCL1, RNF220, PKP4, CASQ2, MAP4K3, MEST, CSMD1, SLC2A13, GPC3, KCNMB2, BRINP3, FLVCR2, GALNT13, ZBTB46, ZC3H7B, MAP2, TENM2, APOD, SLC47A1, ERBB4, CHIC2, CYTH3, LATS2, DENND4A, ZNF83, FBLN5, SORCS1, OSBPL1A, LRRK2, VCAN, ZBTB16, NUCB1, BCL6, ADCY5, NLGN4X, HIVEP2, MOV10L1, SCN1A, C1RL, SIX1, RORA, FERMT1, ARHGAP26, DACH1, ADGRB3, AEBP1, LHFPL3, TANC2, SLC2A12, LRRTM4, AK3, JAM3, CHD7, RGS7, CYSLTR2, APP, MRTFA, DGKG, SEMA5A, TNS1, CGAS, MYH11, USP24, UNC5C, IGFBP4, TWIST2, CPED1, HSP90AA1, CAP2, CALCRL, CCDC50, NKRF, VIM, SCN3A, MACROD2, UST, MYL9, NCAM2, KIF26B, SMOC1, RAI2, ST13, PDZD2, SLC30A10, C1S, HSPB7, DUSP1, CSF1, LSAMP, TBX2, ABHD2, HEYL, GALNTL6, MEF2C, SLC19A1, SLC22A3, TTC7A, CPE, SLC16A12, PDE3A, GRIN2A, LAMA4, P4HA1, ABCB1, RETREG1, CEBPD, SNED1, TSPAN5, GRIK1, FN1, SORBS2, COL5A2, S1PR3, REM1, CCDC148, ZIC1, TNFRSF19, HMGB1, SH3BP5, PTPRE, DBNDD2, ETS1, PATJ, JAK3, MYT1L, DTNA, COL4A5, TRAM2, PTPRK, PCDH7, LHFPL6, FKBP5, MRPL18, DOCK4, ATP1A2, C11orf96, TAGLN, SLC13A4, MGLL, NGF, RASL12, SH3D19, ATRNL1, EPHA3, STARD3, PCDH9, STXBP5L, CNN1, LPP, PAWR, NR2F1, DIXDC1, UBE2D3, SEPTIN11, ANPEP, TBL1Y, SLC1A2, PCBP3, COXFA4L2, KCNT2, ANXA1, SRPX2, SYTL4, PTPRD, RAPGEF5, CNTN5, TP63, BACE2, COBL, ATP10A, FOXC1, ABHD3, NRP2, ATP10B, COL4A2, FRMPD4, SLC9B2, GPBP1, GPM6A, LRRC7, TRAF3IP3, SMOC2, EFEMP1, PFKFB4, PEAR1, APOLD1, PWWP3A, ZDHHC14, SLC7A11, MAP3K20, GRID2, TBX15, SLC6A1, STK32B, MAFF, NEGR1, PRKG2, SPARC, PLEKHH2, TGFBR3, BMP4, ELOVL5, ATP13A3, DAPK1, ITSN1, GRIA2, KDR, SPTLC3, NXPH1, IFITM2, FBN1, EYA2, COL13A1, ZNF385D, PDGFRA, TBX18, SNCAIP, SNTG1, GPR158, KANSL1L, DPP10, WDR86, BMERB1, SSBP3, LRRTM3, CEMIP, YBX3, EPAS1, CA10, DMD, THSD4, CNN3, SLC8A1, KCNE4, FHL5, CTNNAL1, SALL4, SLC35F1, CASP4, TNR, CSMD2, NID1, PLAC9, NDST4, GRK5, NOTCH3, DIP2C, SLC38A2, ZNF98, PTGDR, FRMD5, RASSF9, HIBCH, CLMN, SLIT3, CTTNBP2, ITGA10, MT-CYB, ADCY7, SLC1A3, MCTP2, NOVA1, BAG3, DNAJB1, CLIC6, GFPT2, OPCML, COL3A1, ACTG2, CELF2, SQSTM1, DISC1, LTBP2, RERGL, MAN2A1, KCNIP1, ARHGAP10, MYL3, RBMS3, SNTG2, HSPA4L, CLU, ROBO1, ALCAM, ERG, BMP6, MCOLN3, KCNMA1, KCND2, CNTNAP5, ACTA2, COL6A3, CDH20, NDRG1, ADAM32, SERPINH1, CPAMD8, TSHZ1, CHRM3, KIRREL3, DOCK6, TLN2, SYNJ2, AGAP1, TBX3, GRM3, FHIP1A, SPATA6, STAT3, PLPP4, EHBP1, FAM162B, COL18A1, SLC12A7, GULP1, LRRC4C, SLC26A7, GRM5, AHSA1, MMP16, EDNRA, ABCA9, RANBP3L, PKP2, VIT, RAB3IP, FSTL1, SLC5A3, TESC, BNC2, FRZB, TFPI, P2RY14, CHL1, SASH1

Column: pnas.2300052120.sd20.xlsx-ctx_condition_test_branch1-GeneId
Caption: Dataset S20 (XLSX)  Click here for additional data file
Genes (953): AMD1, GRIA1, NEO1, GSG1L, CDH12, ADGRL2, BMP7, HSPH1, CPEB2, ATP8B4, ANKRD18A, CCDC50, GREB1L, SDC3, ZEB2, NRXN3, RORA, SRRM2, EFHD1, GSN, NEGR1, APLP1, FA2H, NOS1, KCNIP1, ZNF98, LIMCH1, PCDH15, PRRG1, RYR3, DICER1, HBS1L, LRRTM4, COL5A3, RIT2, EFNA5, GNG12, TNK2, MEF2C, PMP22, SHISA6, C1orf21, SORCS1, RNF180, LRP2, MEGF10, NDE1, OPALIN, C3orf70, BEST3, SGCZ, MBP, PTK2, GPNMB, SRRM1, GPR158, ERC2, LRFN5, PALLD, ATG4C, ALK, DZIP1, SLAIN1, DOK6, SLC4A10, BCHE, BNC2, PPM1H, MYO6, ANO6, BCAN, BICC1, NLGN1, OPHN1, PACS2, ELL2, SCN1A, CNTN5, DIP2B, MT-ND5, FERMT1, FAM124A, PTGES3, WSCD1, CDH10, SORBS2, CREB5, MMD2, GPM6A, NETO1, PTPRG, MOB4, MAGI3, QKI, GRM5, PDE8B, PTMA, MT-CO2, CHL1, TRIM2, GPC5, KIF13A, CYFIP2, SPOCK3, BACE2, AGTPBP1, LINC02798, RIMS2, DCC, DPYSL3, SLC1A1, MAMLD1, DGKG, CNTNAP5, ZNF385D, SNX29, ELMO1, NKAIN2, ADGRV1, RFFL, CAMK2A, CLU, XKR4, CACNA1D, MSRA, FRMPD4, CNTN4, ZNRF3, ARHGAP6, HIPK2, CDK18, GFRA1, RYBP, NECAB1, ALDH1A1, TSPAN7, RBMS1, MCC, RHOU, HS3ST5, EXOC6B, ADAMTS17, RNF220, SPP1, MT-CO3, MMP16, PREX1, TAOK3, SECISBP2L, KCNJ2, ST6GALNAC3, ARHGAP24, RPS6KA2, LPGAT1, SPARCL1, MAML2, EVA1C, TRIO, GPR17, CDK14, ARFGEF3, HSPA4L, ENOX1, NXN, SLC25A13, DOCK8, GPRC5B, CASK, AGAP1, ZDHHC9, RALGPS2, VEGFA, DNAH11, UGT8, TMTC4, LRRC3B, ATP2C1, RFTN2, TACC1, PXDN, SERPINE2, DIAPH2, ADGRL3, GLDC, MOG, LSAMP, MAP4K4, CRISPLD2, DLG2, PAMR1, SLC1A2, HIBCH, SELENOP, PTPRZ1, PIEZO2, SYNPR, ATP2B4, ERBB4, CABLES1, CHST9, MT-CO1, ADGRB3, CHRM3, PTPRD, BRINP3, KIRREL3, MOBP, CALCRL, LRMDA, PLP1, LRP1, CTNNA2, TNS3, CRACD, C21orf91, LDLRAD3, BMP5, TMEM163, PCLO, LRRTM3, SYT17, CDK19, PROM1, PEX5L, ZNF638, SLC4A4, PRUNE2, IL1RAPL1, MPPED2, ANKS1B, GOLM1, CACNG4, ITGA2, PRRC2C, GOLGA8A, ROBO2, CADPS, LHFPL3, GAD1, CSMD2, PLCB1, NALF1, TMEM63A, SCD, MAP2, AUTS2, SHC3, SLC22A15, PCDH11Y, TMEM108, SOX6, CHST15, PDZD2, DDAH1, CCDC88A, PPP1R21, CELF2, GABRA2, KNOP1, SEZ6L, AGPAT4, TCF7L2, HECW1, KIF13B, CAMK1D, GAS7, ATP1A2, SNTG1, FGFR2, CADM2, ZDHHC20, LHFPL2, GRID2, TAFA1, HHIP, PSEN1, PARP8, TEK, LRRC7, KIAA1217, C12orf76, CD55, FGFR1, DPP10, SLC5A11, SORT1, SNAP25, TLL1, PDGFRA, GNPTAB, MDGA2, PTPRO, RAPGEF5, DAB1, SMOC1, FRY, SNX30, LUZP2, ST6GAL2, CSMD3, CIT, SLC5A3, PDE1A, PHACTR2, FKBP5, PRDM6, GRM7, ENPP2, GABRB1, ANAPC5, TNR, PEAK1, MTSS2, LRRC63, PLAAT1, SETD5, ITIH5, DEPTOR, IQCJ-SCHIP1, FAM110B, LAMA4, ASAP1, CHORDC1, SLC12A2, PPP1R14A, DPYD, ARHGEF4, TPPP, LRRC4C, CSGALNACT1, SEMA3B, CDK17, COL1A2, SAMD12, ZNF708, CMYA5, DPP6, USP24, NRXN1, PLPP4, SYNJ2, ABHD17B, RASGRF1, FRMD4B, C1QL1, PLCL1, PTPRM, GALR1, FAM107B, MARCKS, ENOSF1, ST18, GNAI1, MYT1L, PRKG1, CA10, DCLK1, DAAM2, HECW2, AGBL4, PLXDC2, UNC5C, GRID1, TMEM235, SCN3A, NAV1, MTSS1, SLC44A1, IGSF9B, PRKD1, CPE, LPAR6, PLCE1, TCF12, DCLK2, CARMIL1, KCNMB4, C10orf90, DAPK2, TARS3, LIPA, RAB40B, PDE4B, RASGRF2, ARHGAP26, NAV3, CACNA1B, PPP1R12B, CDC42BPA, MTUS1, UVRAG, GRIA3, SYNE2, PLEKHH1, RAB3IP, ATP1B1, COL12A1, ITGA8, SETBP1, SLC31A2, PPP1R16B, VSNL1, STRN, IGSF21, EPS8, ARHGAP31, CHD5, VCAN, FARP1, XYLT1, PLCB4, CERS6, PAM, KLF12, DST, SCN9A, AOPEP, RASGRP3, HSPA2, RNASE1, RORB, TANC2, MT-CYB, CRB1, TMEM196, LSS, PHLDB1, LINGO2, DOCK10, TTYH2, MT-ND2, KIAA1549, EYA2, PIK3C2B, NAV2, MYO1D, MAP1B, DSCAM, ATP2C2, STARD13, POU2F2, LRRN1, NXPH1, ENOX2, RNF13, ELF2, SH3TC2, DNM3, MACROD2, SUN2, SLC7A11, MYRF, DPYSL2, PTGDS, RANGAP1, CERCAM, EPN2, KCNMB2, SLCO1A2, PLPPR5, RIN2, IGSF11, OLFM2, TMEM98, ASTN1, MAL, PHLDA1, SLC39A11, SLCO3A1, SFXN5, CNDP1, SPTLC2, NOL4, PTBP2, FXYD6, ATCAY, ETV1, ERBB3, SVEP1, HMGB1, KCNIP4, DNAJC6, PDE1C, DLGAP1, ANTXR1, CNTN3, OSBPL6, LDB3, CAPN3, MT-ATP6, PCDH11X, GRIK3, ATP8A1, YPEL2, IQGAP1, DDR2, ARAP2, PDGFC, QDPR, CCP110, GRIK1, B3GAT2, PCSK6, DOCK5, ANO4, BMPER, CSRP1, TRIM59, KLHL4, EPB41L2, CACNA2D3, CNTNAP4, SYN3, SLC2A13, MEGF11, ACTN2, DLG1, MAN2A1, MSI2, ASPA, CSF2RA, SMAD3, TBC1D12, BAG3, PLAAT3, RAPGEF4, SYT1, XKR6, SMYD3, CLIC4, TENM2, HIP1, STK32B, EPHA6, SIK3, ZNF146, PXK, LAMA2, COL20A1, ZEB1, REV3L, PTPRT, ZNF652, FLRT2, KCTD16, APOE, ST3GAL6, SLC24A2, NLGN4Y, ASIC4, TMC7, SYN2, NLK, ZNF804A, SHISA9, BCAS1, NELL2, BMPR1B, NXPE3, MPZL1, CPOX, EDIL3, PHLPP1, OLIG1, CACHD1, CACNA1C, HS6ST3, ZNF536, RALYL, SGK1, ERMN, SH3GL3, RAB3C, SEMA5A, TNIK, GNAO1, PRKG2, CSRNP3, NTRK3, TENM1, ZIC1, NFASC, AKAP13, FRYL, SOX4, CDH13, GRIP1, UTRN, GPR37, GLCCI1, NTNG1, ZFYVE16, SEPTIN7, ENO4, OSBPL9, ANK3, EPHB1, DGKB, ADARB2, TRAPPC10, MAPK10, PGAP1, EVI2A, ZNF462, PLEKHG3, BRINP1, KIAA0930, TMEM144, SEMA5B, TTLL11, PRICKLE2, FMN2, CPQ, DPYSL5, CPM, GREM1, ST6GAL1, SEMA4D, SULF2, APBB2, THRB, SGCD, TMEM132C, LRRFIP1, KALRN, PARD3, ATP13A4, NHSL1, CEMIP, RAB31, ITPR2, ARPP21, CNP, CLDN11, TULP4, NT5DC1, CACNG5, AFAP1L2, KCNQ2, FSTL1, ZNF516, SRCIN1, CSPG4, DIP2C, ENDOD1, ABI1, KHDRBS2, RGS7, ADCY8, NTM, DOCK9, GABRB3, ABCA9, DYSF, ARHGAP10, KCNMA1, COL4A5, TSPAN5, PLD1, TMEM178B, CNTNAP2, ARHGAP42, ABHD2, GHR, MVB12B, SLC22A23, KAT2B, NFIB, FOLH1, LRP1B, CPXM2, RYR2, TFEB, FAM13C, MT-ND3, NKX6-2, PITPNC1, DNAJA4, MT-ND4, EPS15, MTUS2, TP53TG5, CCSER1, DNAJB1, LRRC1, CA8, HSPD1, CA2, SAMD4A, MCF2L2, MAST4, FHOD3, PREX2, PRRX1, NFIX, ELAPOR2, NCK2, CNTN2, CLASP2, MYO1E, NCOA7, RBPMS, PCDH7, C3, SEMA6A, USP54, SCD5, UST, OPCML, AEBP1, KLHL1, GRM3, TJP1, SLCO1C1, GALNTL6, KIF26B, ILDR2, CALM1, SLC44A5, OSBPL1A, SLC1A3, BIN2, ANLN, GAB1, ITCH, SLC13A3, AK5, PRICKLE1, LANCL1, SUSD4, KDM6A, NRG3, OTUD7A, MAP3K1, ATRNL1, CDH19, GALNT13, MOB3B, SORCS3, OSBPL3, ASTN2, AFAP1, COLGALT2, RBMS3, PKP4, SRPK2, ST8SIA1, KIF6, TMEFF2, NBEA, JAM3, IL1RAP, PDE4D, ME1, LPAR1, NOVA1, ABCA2, HPSE2, PPP2R2B, MGAT4C, SLC24A3, TTLL7, DBNDD2, NELL1, MAGI2, SIPA1L2, MYT1, PALM2AKAP2, FBLN5, PARP14, SORBS1, TPM1, TMEM132D, HIF3A, NRGN, CTNND2, RBFOX1, BTBD3, ABCA8, NPC1, TMEM132B, ANKIB1, SEL1L3, SSH2, FUT8, RGS6, PTP4A2, EYA1, RUNX1, FGF12, PLPPR1, PIP4K2A, VRK2, NCKAP5, KCND2, TMTC2, KCNQ3, SPRY4, CACNB2, SEC14L5, TRPM3, PLAT, NCALD, KCNT2, TAFA2, THSD7A, NTRK2, TMEM165, PICALM, ZFPM2, SPOCK1, COL9A1, OTUD7B, KCNH8, LAMP2, BLM, SCN2A, KIAA1755, FCHSD2, FTH1, PDZRN4, ABLIM1, FYN, ADCY2, SHROOM4, GLIS3, STK32A, SHROOM3, TOX, FGF14, NINJ2, CARNS1, GAB2, PTPRN2, DISC1, CTNNA3, TRIM9, PDE7B, USP32, CST3, KAZN, HUNK, CLDND1, NKAIN3, MT-ND1, SLC8A1, NLGN4X, SEMA3C, DOCK4, PCDH9, ZKSCAN1, COBL, SYNE1, GRIA2, NCAM2, RNF130, DPY19L2, AHCYL2, PID1, ELMOD1, SH3RF3, FMNL2, MAG, NDRG1, PDE8A, RTN4, KHDRBS3, MBNL2, KCNH5, ACER3, ANK2, CACNA1A, MED12L, PTPRK, PLEKHH2, NTN1, PRKCA, BIN1, COL11A1, VWC2, APBB1IP, PRR5L, KLHL32, DTNA, MRPS6, SOX5, ARHGAP23, NEBL, TBXAS1, CD22, ZDHHC14, GOLGA8B, TF, SLC35F1, CNTN1, SNAP91, DLGAP2, HSP90AA1, FBXL7, TACC2, MAP7, GLDN, SP100, AKAP12, AMER2, HAPLN2, RETREG1, CRYBG3, GRIK2, TRAK1, GPM6B, LMTK1, ARHGAP29, AKAP6, KSR2, SLC4A8, MAP3K5, PTPRE, GABRB2, RNF150, MAP4K5, LRRK2, TSHZ2, CLMN, PLLP, ABR, MCTP1, FNBP1, GPC6, ASIC2, TECPR2, FRMD5, MYO16, MACF1, UNC80, CSPG5, FRMD4A, ARHGAP21, ENPP6, CSMD1, CPED1, SVIL, PDZRN3, FMR1, CHST11, NRCAM, ADIPOR2, GABBR2, SHTN1, POLR2F, ERBIN, STXBP5L, TRPM6
